Paper: PMC12603144
Gene lists read by software from the paper's tables and supplementary files (Rummagene). Names were converted to human gene symbols, whatever the organism studied; row order is not kept.

Column: 44321_2025_Article_315.nxml-Table_3-Gene_name
Genes (5): PGK1, HK2, PKM, SLC2A1, LDHA
